Gene lists read by software from the paper's tables and supplementary files (Rummagene). Names were converted to human gene symbols, whatever the organism studied; row order is not kept.

Genes (628): SLC60A2, SPSB1, ACSM3, GINS3, GPR161, PDK4, ALDH7A1, FLT1, GPRASP2, SLC1A3, SLAMF9, PGBD4, CYP27B1, DUSP14, PIGR, TIMM8A, PHETA2, TGM2, PCYT2, RBP1, ADAMDEC1, APOC2, SPINDOC, TRIM16, ZNF436, NES, SPRY2, NLE1, PPP1R1A, ITGA3, RAI14, EEFSEC, UCHL1, SEC14L2, GCSH, MAMLD1, SRGAP3, TRIM47, GPR85, PRADC1, ACOT11, DIP2C, CYB5R2, LOXL1, TIPE3, RRAD, ESR1, RMND1, DECR2, RPP25, NCKAP1, F3, NEFH, CCND1, GATM, EARS2, CDT1, ANGPTL4, PHLDB1, SULT1C2, PTGR2, PICK1, CDH23, FANCC, FOXRED2, FRMD4A, MYBPH, TYRO3, IFT172, FBXW9, GDF15, OSGIN1, COLEC12, MACROH2A2, BOLA1, WDHD1, CCN2, CAVIN3, SELENOP, ANK2, ARMC9, SLAMF8, DLC1, PDPN, IGSF21, ZNF584, DOCK1, CBS, PDLIM7, PXDC1, SLC16A10, SLC33A2, DSP, C16orf95, CFB, PYCR1, HGH1, ETV5, CSPG4, LPIN3, COL9A2, GADD45G, HYAL2, HAGHL, NDFIP2, SAMD4A, ADCY6, IDUA, CBY1, PHLDA3, NECTIN4, NRP1, LAMB2, MRC1, GTF2IRD1, DOCK7, SHB, KCNK13, GCHFR, SYT17, KIF1A, TELO2, CBR3, TM4SF19, NQO1, MT1M, SMAD6, KCP, LPL, SPR, NAV2, YBEY, BGN, FDX2, GPR176, SH3PXD2B, RBFOX2, ELL3, STARD5, KDM8, PC, DNAJB4, HPGDS, NCS1, LAMB3, ALG14, MEX3D, CHCHD6, ZNF462, SCAF1, TMEM117, TMEM53, ZCCHC4, ME1, LRP2BP, IL6, SCUBE2, LARP6, GALNT18, NBL1, IFITM10, ALKBH2, GNG12, POLR1A, GSTM3, LRP3, PIR, CNOT12, CCN1, DARS2, ARHGEF17, PAM16, ARMCX1, LDLRAD2, PTGR1, DAB2IP, EPHA2, SEZ6L2, WFS1, CHI3L1, SPRY1, MORN2, PPARG, TRPV4, SOWAHC, TMEFF1, ZC3H12C, PXMP2, HSPG2, TNFRSF9, C3, AMZ1, MMP2, NOX1, CORO7-PAM16, CHAC1, C1QB, CTU1, BATF3, CEP15, SCIN, EPS8L1, QTRT1, GSDME, MTUS1, CAPS2, TUSC1, TTC23, LAMA5, LRRTM2, APOE, ITPKC, LRRC28, CD276, P4HA2, APBB2, DENND2B, TNFRSF11B, DPYSL3, ATP6V0D2, GSTT2, ARMCX2, CERS4, MYO10, PDLIM4, MAPRE3, KCNMA1, SHISA4, LYNX1, SIGLEC15, HTRA1, PLEKHA4, TM4SF1, PUS7, PCBD1, RBKS, RASSF8, CYP19A1, EMILIN3, TCTN2, MMP14, SLC47A1, DOCK3, TIMP3, PLPP3, SORBS3, KIF3C, ACOT4, RIMS3, EMP2, TJP1, FGD5, POPDC3, MECR, ISOC2, FAIM, GPNMB, TRIP10, MAPDA, TTC28, IGFBP4, HTRA4, HAMP, CCT6B, STXBP1, UNC13B, PRKAR2A, GINM1, TUBG1, MCAT, AKR1C3, IL1A, SLCO4A1, CECR2, SSPN, PHGDH, HDHD3, NFKBIL1, PTGES, OPLAH, CRADD, ALOX15B, SH3RF3, METRN, RGS12, ITGA7, ME3, KCNS3, ACY1, MT1H, HAAO, CDCP1, DNAJB5, STARD13, ACSF2, RHBDD3, SLC41A2, CLIC2, ZSCAN5A, CFAP68, STC2, TMEM222, APOC1, HSD3B7, SLC35E4, PCDH1, CCDC61, ASPHD1, ARHGEF10, SDC3, MMP7, LRRC3, MSC, CKB, IGF1, TMEM45A, DCSTAMP, MAPK11, AAAS, PKD2L1, RPS6KL1, CDK18, PRX, H3C4, FMO4, GPRC5B, TMEM255A, SNX33, TFCP2L1, C11orf96, HDAC10, ZNF2, RPS4Y1, ALDH1L2, GPN2, GPC4, MLXIPL, APOD, PRRX1, RTN2, FNDC10, IQCK, PDCD1LG2, FKBP10, EFR3B, HES4, CUL7, MAP6D1, NUPR1, CDR2L, CDC42BPA, EPOP, CAVIN1, PPP5C, AKR1C2, PLS3, SDCBP2, SFT2D2, COX11, ZSWIM3, BHLHE41, ASPNAT, MYO1B, TBC1D30, LIF, LGI2, KLC2, C1S, PIK3R6, PAQR5, PNPLA7, CABYR, FAHD2A, FOLR2, SMPD2, RTL8B, VLDLR, IFT140, MRTFB, TNFRSF12A, MORN4, COL4A2, MANEAL, POLD1, DYNC2LI1, CLIP2, ERAL1, DDX3Y, CCL13, SRGAP1, CFAP184, ZNF579, ZBTB8A, BMAL2, ARHGAP22, ZNF133, DGCR6, MICALL2, GPR84, PPIC, YAE1, CNRIP1, ZNF711, FBXO10, FAAP24, P3H4, TMEM177, PRPF40B, PARVA, CTH, SCG5, TREM2, TMEM51, MREG, FERMT2, EEF1AKMT3, TMEM86A, PTGFRN, C1QC, PMP22, ALKAL2, TRIM36, L3MBTL4, LIAT1, DIRAS1, ZMYND15, DDAH1, ERI3, GPRC5C, PCDHGC3, FKBP9, HRH1, TUBG2, SOWAHD, CERCAM, PTPRM, TMEM163, EIF1AY, TRAPPC2B, CDKN2A, SLCO2B1, NUDT12, BCL2L2, MACC1, ACE, ANKRD1, BACE2, OLFML2B, AKR1C1, GEMIN6, SLC2A5, ZACN, WWTR1, RAB6C, GPX3, PHACTR1, ERRFI1, GSTM4, C2orf42, TPX2, C2orf92, ARFGEF3, SEPTIN4, PLAU, USP54, DACT3, TDRD6, BBS5, RAB23, PEX6, FABP3, SLC35F5, NEURL3, BAALC, PODXL, PLEKHH3, C11orf16, DIXDC1, RILPL1, CHIT1, CLDN1, FGF2, CACNB3, SLC7A11, AVPI1, DEPP1, XIRP1, TNFRSF6B, APOO, CCDC80, KANK1, MRC2, RASAL2, MNMIP1, EFCAB11, FICD, CYP2S1, IL17RB, GALE, ZNF205, FIRRM, LAMP3, THBS2, HYLS1, ZFY, ZNF574, PSPH, YPEL4, RND3, CABLES1, MMP10, APBA1, CH25H, UTY, MUC20, POMGNT1, ZNF17, SPP1, DOCK6, FILIP1L, TMEM37, ATN1, B3GALNT1, ANKS6, MT1G, PPT2, EMILIN1, CERS1, SELENOM, PTRH1, HOMER1, CCDC24, TNFSF15, PRR5, SEPTIN10, ATPAF2, PIGU, NANP, CLDN12, CDS1, SDC1, MT1HL1, EPAS1, EGFL7, HSD17B14, TBC1D16, SEMA6B, MTHFSD, NMB, TCP11L1, BEAN1, C1R, FAM180B, PROCR, RAB3IL1, EYA4, SPRN, PPP1R16A, TMEM121, CCL7, GGH, CCL8, IGFBP3, FGGY, MST1, CLEC9A, NDRG4, KDM5D, BCAR1, TMT1B, EHD2, IFT43, DTNB, ZNF202, RND1, CCL22, CLCF1, NECAB3, GPSM1, UCK2, COL1A2, CPE, KHDRBS3, ZNF322, SACK1H, ASB13, MARCHF3, SEMA4F, DNAJC18, ANOS1, COL6A1, LRRC45, CITED4, ALDH1A2, SFXN2, EPB41L1, TAF13, C19orf73, LRP11, NKAPL, CYGB, SNX7, PLEK2, TUBB3, LTBP2, GALNT12, USP9Y, GPAT2, SDC2, CTHRC1, TSKU, NRIP3, RAB42, NOXA1, MFSD12, AHNAK2, TRIM2, CENPS-CORT, CHPF, UNC79, NOTCH3, NHLRC1, LAMC1, CLDN23, ITGA2, PIGQ, PEX11A, SDSL
Column: 12035_2023_3339_MOESM2_ESM.xlsx-Supplemental_Table_4-a_List_of_705_shared_genes_in_iMGs_and_Brain-MG_according_to_whole-transcriptome_differential_gene_expression_analysis_3_fold-change
Caption: Supplementary file2 (XLSX 582 KB)

Genes (171): NRG4, TBC1D31, DGKH, TBCCD1, CAMP, SIRPB1, SMPDL3A, KIAA1671, MCCD1, NSG1, FAM149B1, LGALSL, CDR2, MBOAT1, IGF2BP3, TIAM2, PRDM10, RORA, NINL, FBXL16, GEN1, ZNF544, TOP1MT, DNAAF2, PXYLP1, CMTM8, TAF1L, ARHGEF5, ZNF827, ELP4, PIWIL4, HPGD, ZNHIT2, PTX3, FAM227B, TMEM116, PRKAR1B, TGFBR3, DDX31, TBXA2R, FAM117A, PBX4, RACGAP1, TSPAN32, BICDL1, NT5DC3, ANO9, ST3GAL3, PFAS, BEX2, WASF1, HEXIM2, HOPX, ZMYM1, SLC25A16, ZFP1, ZNF776, FGFRL1, ZNF568, KIF21A, STS, GNPDA2, NLRP12, TMTC1, SNPH, COG6, LAPTM4B, CBLB, TAF4B, NFE2L3, KCTD15, LNX1, AK5, B3GNT8, PGAP1, TFB2M, SLC25A22, TC2N, KLHL7, CDA, ALDH1A1, ASAP2, SLC16A5, CPNE8, IGF2BP2, SAMD10, SGMS2, TDRD9, CDCA7L, PLEKHF1, DNAH14, CLEC1B, CATSPER1, PPBP, HLCS, DNAH11, ARSK, CR1, ANTXR2, NCDN, QTGAL, LEPR, ACOT7, PIBF1, FOLR3, NAF1, CHI3L2, TRMT11, SUCNR1, EHD3, CEP19, DPP4, ZNF597, ZNF230, MPZL3, LGALS2, MACIR, KNTC1, MPP7, MFAP4, ZNF417, IGFBP2, DYNLT2B, NLRP2, ELAPOR1, MLLT3, COL6A3, VILL, BLZF1, TTC9, CEP70, BDH2, MICAL2, KCNA3, TTC39B, GGT1, ADRA2B, TUBE1, EIF4E3, FRY, PTPN4, SLC25A42, DAGLA, RAB3IP, SMAD1, NECTIN1, METTL4, EFNA5, PRKAR2B, SYTL1, B4GALT6, KY, MEGF6, LMTK2, HHAT, ACP6, ZNF814, CC2D2A, PTK6, KLF5, SAPCD2, CRPPA, MTERF2, NCAPD3, RASGEF1A, DMWD, BCL11A, DGAT2, TGDS, RAB6B, PIF1
Column: 12035_2023_3339_MOESM2_ESM.xlsx-Supplemental_Table_4-b_List_of_195_shared_genes_in_iMGs_and_monocytes_according_to_whole-transcriptome_differential_gene_expression_analysis_3_fold-change
Caption: Supplementary file2 (XLSX 582 KB)

Genes (345): NEK11, TSPAN10, OSCP1, ZNF628, TMEM114, NRN1L, CA12, ZBED3, SHC4, SLC60A1, CFAP91, TEX14, ATP13A2, FAM124A, ASCL1, ENTHD1, CSRP2, FZD7, GPC3, TMEM182, EXD2, ARHGEF35, GGTLC2, ZNF366, NOS1AP, MMP12, GIN1, STAC, MATN1, MMP15, MEIS3, CHST6, ZNF134, SLC30A3, MOCS3, RTN4RL2, OCSTAMP, CXCL6, STAP2, SLC6A16, POLRMT, PNMA6A, MYEOV, OTUB2, PODN, ADM2, USP2, PPP1R13B, RMDN2, CCNA1, COL3A1, QPCTL, ADAT3, VANGL1, ASB2, COXFA4L2, HSF2BP, PYGO1, GJB2, RAB36, WDR62, ARHGEF16, ITGBL1, HAP1, ZNF175, HTRA3, ZNF841, NCAPH, MAMSTR, LXN, C1QL2, DHRS11, SLC12A8, SLC29A2, NUDT7, KLK1, GIPR, CRTAC1, LINGO1, LZTS3, RTN4R, TNFRSF18, DDIT4L, NPAS2, CLDN3, C17orf107, TMEM221, DEGS2, GEM, DCAF15, SYPL2, FGF14, GPD1, ABI3BP, TNFRSF10A, CPEB1, PEMT, ZNF704, SLIT3, SMAD9, RAB38, SH2D4A, LIN37, GAS2L3, PCOLCE2, INTU, KLK4, HRK, VWCE, NRN1, SERPINI1, RARRES1, SPDYE3, RMI2, GPR143, DNAAF19, MRGPRF, CEP76, TUBB4A, UNC13A, HES2, TIGD5, PRSS21, STOX2, ALK, KRTCAP3, DCN, CDH1, FAM227A, CC2D1A, ZBTB7C, MXRA8, PRRG1, SLC28A3, LRRC75B, DNAAF11, CRABP2, RIMBP3C, ABCD1, NIPAL4, CACNA2D1, CDKL1, GPX8, ZC3H3, TNC, MYL11, SMYD5, ABCB5, ZBTB3, RAP1GAP, MANEA, EPM2A, DCBLD1, OTOA, SLC16A8, PROC, BTBD8, ECT2, GPRC5A, STRIP2, ZG16B, PHF7, SPINT1, WDR24, ST18, HS3ST2, C16orf46, OVOL1, TIGD6, TBL3, ECE2, C1orf115, ZNF585B, ZNF329, CFAP119, SEMA3A, B3GNT7, S100A2, PPP1R14C, PEG3, HOXA10, MXRA5, MCOLN3, EVC, SLC2A9, TOP6BL, GUCY2F, LDHD, CMBL, MDK, SRSF12, GREB1, AHCYL2, SOX13, ACAP3, CATSPERH, ANO5, TIPIN, N4BP3, SYT7, GAL, SSTR2, CLGN, KCNC4, CLIC6, MID2, NPTX2, COPZ2, RNF128, AVIL, FBLN1, GREM1, TRIM54, SLC30A4, DCLK2, CCDC80, TMEM151A, SHOX2, MAP3K10, EPDR1, PRSS22, PPP2R3A, RAPGEF3, FAM151B, SLC25A43, SUCLA2, TTLL1, FAM81A, UBE2NL, PRPH, REEP1, MAP7, NHSL3, CNIH3, TMEM45B, RHBDF1, CAMK2B, AFAP1L1, PDGFRA, ASIP, ANXA9, PAPPA, CAPN5, SPATA18, HACD1, SYNGAP1, FAIM2, LYSMD4, TACC2, GPR153, INSM1, C7orf25, PPM1E, ATXN7L2, TEAD3, PIH1D2, KLF8, TLCD3A, TSPAN11, TOP3B, RGS20, RHBDL1, SLC35D4, SAMD13, NUP155, EPS8L2, COA7, SLC1A7, STAC2, MLPH, SIX5, ESCO2, GNAI1, KIAA0319, CCNB1, SOX8, HLA-G, HFE, TRPA1, BIRC7, BSPRY, ADAMTS14, SPACA3, COL11A2, JHY, GDA, SYN1, CDC42EP1, SHISAL1, IGFN1, POMC, PPM1H, TBC1D19, RIMBP3B, SPRED2, MMEL1, DTX1, KRT18, FLRT2, KLHDC9, CLDN14, SARDH, KCNJ1, SLC9B1, ANKRD29, CCL18, ZNF497, EHF, CCNE1, SLC4A11, SLC6A12, RSPO4, RHCG, F12, CST6, TMEM74B, NMRK2, GCNT3, PIGZ, TMEM217, CHMP4C, STARD10, NLRX1, IGFBP6, PNPLA3, PTGDS, AICDA, MRM1, NUDT8, SPTBN2, HOXB6, KCNJ5, BAG2, DYRK3, FAM174B, NXF3, HSD11B1, PAX8, FST, ATP2B2, DCD, PKIB, FAM229B, PIERCE2, GFPT2
Column: 12035_2023_3339_MOESM2_ESM.xlsx-Supplemental_Table_4-e_List_of_416_genes_in_iMGs_according_to_whole-transcriptome_differential_gene_expression_analysis_3_fold-change
Caption: Supplementary file2 (XLSX 582 KB)

Genes (622): PKHD1L1, DNA2, CACNA2D3, CNKSR2, HAPLN3, TCN1, LTA, TOGARAM2, ZKSCAN7, SELP, S1PR1, ANKAR, CD79B, CLDND2, CETP, TMEM40, JCHAIN, PROSER2, F2RL2, PAX5, MAP7D2, DOK6, ABITRAM, SYTL2, MEIS1, IL20RB, ZNF429, AKAP5, GRB14, LCN2, GPBAR1, CD7, GCSAML, CD96, CLC, GFI1B, BFSP1, KLRC3, SNED1, SYCP2, LPCAT4, EML5, TRIM58, BACH2, APOBEC3H, NUGGC, FCRL6, ADAM19, LEF1, FBXO34, ZNF831, SLC4A1, IL27, RNF182, ORM2, NR3C2, CD101, ZNF502, AKAP19, ZNF211, FAM111B, CA1, CCDC141, CRISPLD2, FBXO41, MAOB, CD28, TAF4, TDRKH, TIMM23B, FASLG, ICOS, C14orf93, TSPAN2, MTARC1, SLC14A1, STEAP4, USP44, RTKN2, CHIC1, PTCH1, AR, LSMEM1, E2F1, SIDT1, NELL2, KLRK1, FZD3, EREG, NPIPA1, PRMT6, PTPRS, DHX35, ADAMTS6, ADGRE3, HBA1, AIM2, HBD, MAGEE1, DLG3, KIAA1958, HOXB4, MTCL3, EGF, S1PR3, FCRLA, FAXDC2, CCNJL, IDI2, KIF19, CACNA1I, TRIM5, RECK, GZMA, STON2, FAM209A, ZBP1, RAB37, FOXM1, LTBP1, GPR3, HGD, SPEF2, KLRC4-KLRK1, GOLGA8J, ALOX12, LRATD2, SEC14L5, UNC5CL, LY9, TRIM7, GRAP2, HKDC1, PATJ, LOC728743, TUBA8, KCTD18, NEMP2, FCN1, MPIG6B, CDC7, LRCH3, PTCH2, HBA2, MFAP3L, CERKL, PYHIN1, KBTBD3, HOOK1, SMN2, AQP3, CEP78, TENM1, ANKRD55, SLC24A4, FBXO5, HP, NCOA2, IL1R2, STK26, PABIR3, CARNS1, PARD6B, SLC25A53, NEDD4, GPR55, CENPK, KIR2DL1, SOX6, PHOSPHO1, PARP15, BLM, HGF, C5orf58, CD3D, CD8A, KLRB1, ZNF14, LAX1, CRISP3, FCRL1, SSX2IP, TASP1, NEURL1, APLF, ALAS2, TNFSF4, PDZK1IP1, UNC119B, EPHX2, PRF1, GP5, SLC46A2, GUCY1B1, EOMES, TRIM39, PTPRCAP, UBASH3A, ACRBP, NHS, EPB42, MS4A3, TXK, FASTKD3, MPHOSPH9, PARPBP, NOG, FAAH2, ZSCAN16, MEFV, TRIM59, HPCAL4, CTLA4, REM2, LRRN3, RGS9, SH2D1A, MTMR11, DCLRE1A, EPOR, TSPAN5, FBXO2, GCNA, SCML4, C5, IGLL5, CLEC10A, TOX, ZNF138, TNFRSF17, F2RL1, RNFT1, EIF5A2, ALKBH8, RBP7, KLRC2, FHL1, TCEA3, ZNF441, MYOM2, BCL11B, ZNF785, ANGPT1, CD3G, F2R, PRDM11, DAPK2, TRDMT1, SHLD1, RETN, C11orf21, MANSC1, GZMB, CXCR3, CAMK4, GZMH, C1QTNF3, SOCS2, PLAAT1, EID3, FAM169A, NPIPB9, CARMIL2, ITK, RUFY4, SLX4IP, NRG1, S1PR4, UCP3, HOXB2, NLRC3, POU2AF1, KSR1, NREP, CXCR1, GP9, PDLIM1, SLAMF1, LCK, PADI4, BCAS4, CMTM5, TSGA10, PDZD4, PLEKHG1, PDE4D, TIGIT, ENKUR, ZNF440, KLRC1, WNT10B, FCRL5, SLC4A10, SLFN12L, ZNF552, OBSCN, TCF7L1, MS4A1, CCR6, RFTN2, MPO, POLR3G, CD8B, CD3E, GP1BB, HAL, GFI1, HBB, VPREB3, FKBP8, LAG3, SLFN14, RRM2, IFNG, ADTRP, MYB, SPTB, WDR53, PRLR, ADRA2A, IRS1, TESPA1, CENPE, XK, MTUS2, GALNT3, NCALD, LGR6, ADHFE1, BBOF1, LY6G5C, GCSAM, INPP4B, KCNJ15, NT5M, TSHZ2, PLCH2, CEP126, DEFA3, ZNF718, ABHD14A, CTNNAL1, SEMA4B, SYT2, GP6, PEAR1, ZNF439, CD1C, KIAA0825, ZNF792, DRC2, HERC6, TARP, EAF2, TNNT1, ZNF383, CLEC12B, RAB44, GPR18, RNF144A, BTNL8, ERCC2, ABCD2, SH2D3A, BTLA, ZSCAN22, EPHA4, CD6, IL18R1, ERP27, LARGE2, CCR2, ITGA4, CABP5, SLCO4C1, GYPB, GATA3, CNTNAP1, SLC6A4, GRHL1, SBK1, NUF2, OLFM4, SEPTIN5, NID1, C19orf33, GIMAP2, ZNF551, TRPM6, METTL18, CD2, SLC24A3, TIGD1, DEFA4, LGALS12, RGL4, NFE2, NIBAN3, PTP4A3, ASMT, PDE5A, AHSP, TLDC2, ZNF510, ZNF596, NKG7, F2RL3, HRH4, ATP10A, VIPR1, ASPM, CDC14A, SKAP1, QSOX2, ZDHHC13, ABCA2, IFIT1B, NDC80, HBG1, KLRD1, ETV7, ORM1, PCYT1B, ZNF549, GZMK, PGBD2, ASGR2, E2F2, THEMIS, PF4V1, TRAT1, TMEM154, BANK1, FBXL13, AGAP4, MMRN1, ZC3H12B, KIF11, PLCB1, PATL2, PZP, KRT1, WASF3, NAP1L2, BEND2, S100P, FCRL2, MS4A2, ST8SIA1, HIP1R, ZAP70, SLC16A7, ZNF169, HBM, TUBB1, SH3TC2, LANCL3, GRIP1, JAKMIP1, HOXB3, TRIM62, SAMD3, OSBPL10, DYNC2H1, ZNF77, RAB39B, SLC2A12, CD200R1, GNAZ, ANKRD18A, TPPP3, KIF27, ZNF80, KIAA0408, MSS51, MTM1, FAM209B, MPL, IL2RB, PRDM8, HLA-DOB, PIK3CA, SFN, ADPRM, AQP10, STAT4, SIT1, UBXN11, APOBEC3A, SLC18A2, CLEC4D, SLC22A4, ZNF683, ORC3, JRK, SH3BGRL2, SLFN13, ZNF829, ZNF600, FCER1A, LNPEP, ZHX1-C8orf76, ZNF808, CASTOR2, NMRK1, FBN2, WNT1, SLC38A5, BCL9, CXCL14, SGO1, PLXNA4, CD27, SH2D1B, AXIN2, MBLAC2, SMIM5, HOMER2, ANXA2R, NPIPB6, SLC22A5, CD79A, MZB1, HEMGN, CPAMD8, GLT1D1, TCL1A, CPA3, ACSL6, TDRP, NPIPB8, PLGLB2, H2AC6, TREML2, FLACC1, DEFA1B, ICAM4, ATP6V1E2, GPR171, CCR3, DPH6, LAIR2, FGFBP2, TCP11L2, TNNC2, ZNF586, RAB27B, ACVR1C, CDCA7, CACNA2D2, SYTL4, CAVIN2, UTS2, TIGD7, NR1D1, F5, LRFN1, TMEM143, VSTM1, KLRF1, MARS2, SCN3A, BPI, AFF3, CEP128, LTF, VSIG1, IL18RAP, AREG, TRAPPC3L, PF4, MYBL1, PI3, PAIP2B, TMTC2, HPR, SULT1B1, PLIN5, SLAMF6, PTGDR, OTOF, NMUR1, HBG2, TNFRSF13B, PPP1R16B, VSIG2, CXorf65, CD40LG, IKZF3, HDC, CTSW, P2RY10, MCTP2, RNF212B, KLRG1, DEFA1, CMTM2, ATRIP, PRKCQ, ANKEF1, GOLGA8H, CD5, SIRPG, DMTN, CEP83, ANXA3, SAMD14, WDPCP, S1PR5, CLMB, CCDC122, ITGA2B, PVALB, CKAP2, FLT3, HLA-DQB2, APOBEC2, CD247, OXTR, TPST1, ADGRG5, TESMIN
Column: 12035_2023_3339_MOESM2_ESM.xlsx-Supplemental_Table_4-f_List_of_771_genes_in_monocytes_according_to_whole-transcriptome_differential_gene_expression_analysis_3_fold-change
Caption: Supplementary file2 (XLSX 582 KB)

Genes (623): TMEM178A, CDKN2C, NCMAP, ABCA8, EFNA3, PMP2, SULT1E1, PTPN14, ODAD3, EFHD1, WDCP, SIGLEC11, HES7, ARHGAP23, FOXS1, NTM, CLEC19A, CITED1, ZNF608, TLN2, RPP40, ELMO3, RASL11B, ARHGAP20, VGF, TBX3, NKX3-1, AOPEP, FZD8, CELF4, TRAIP, TMPRSS5, KCNE4, CDH2, INCA1, C2CD4B, TAF1A, SYT15, DSEL, MET, EDIL3, NXN, KLK6, DOK5, ALPK3, RIMS2, AHRR, EFNA1, PGF, NUAK1, C4B, APLN, SCHIP1, PMS2, CGNL1, SORBS2, ANGPTL2, NECAB1, SOBP, OLR1, OPRM1, GPR146, PLBD2, PTN, DSCAM, POFUT4, SOX11, SCNN1D, LARGE1, HS3ST1, LMOD1, CLDN11, RAI2, CYTL1, BIRC5, ERG, MLF1, COQ8B, ADGRF5, ICAM5, FAM86B1, ABCA3, TAF6L, UNC5B, VGLL3, PPIP5K1, NRCAM, ANKRD30BL, LRRC4B, AEBP1, AXL, STAG3, TMC7, TLCD5, CD34, MGP, CATSPER2, FFAR4, USP51, ZNF433, FRMD6, ZNF251, HEYL, UST, PLS1, VWA5B2, STMN4, ENO4, RASIP1, DPP6, FAM149A, RUNX1T1, CSPG5, RNASE3, SPON1, PGM5, THSD4, FLYWCH2, PLPP4, SEMA3B, STEAP1B, ENDOV, TANC1, LYPD3, CHST1, FOXP2, C17orf67, MEP1A, PLXNB1, GAREM2, PCLO, LZTS1, CAMK2N1, ALDH1B1, AGT, H3C1, ERC2, P3H2, LHFPL6, ZNF790, PROX1, LIFR, QPRT, SERPINF2, RASAL1, MT3, SH3BP4, SOX10, SIGLEC8, KAZN, GSTM2, GLDN, SYNDIG1, OLFM1, INKA1, ARHGAP33, RBM42, MMP1, ECHDC3, PLA2G4A, CDH13, PNMA5, ARNT2, ZNF556, MCAM, IL10, NOTCH4, PJVK, GAP43, FGF1, CDAN1, FAM107A, GHRL, GINS4, WNT5A, TMEM26, ROM1, THAP8, TIGD2, ZNF594, GLIS2, ROBO4, RCE1, DKK3, TCEA2, FAM234B, CCL19, APOLD1, ACSM5, NCAN, MUTYH, M1AP, PGBD3, CHL1, DNER, HEPN1, PRTFDC1, JAG2, ATAT1, NFATC4, GPM6A, SHOC1, TIMD4, FEZ1, ABCB4, SDHAF4, ULK2, LRATD1, TSPAN6, CACNB4, ZNF469, LRRC24, MYOT, HOXB7, INTS3, KANK2, TFAP2C, SMOC1, ADGRL4, DEPTOR, CRACDL, ZNF486, POU5F1B, ADRB1, HS3ST4, LRRC37A2, OLIG2, DDX43, ADGRG6, UBD, NTN1, GARNL3, OSBPL6, PLXDC1, WNT2B, CAV1, CELSR2, RPGRIP1, VCAM1, C5AR2, CNN3, AMOTL1, H4C12, FBLIM1, HSPB8, ADORA1, NECTIN3, RTKN, ZNF347, RGS5, HSPA2, ELAVL4, PPP1R3G, HHATL, PXDN, MRO, TXNRD3, TINAGL1, LIPG, TFPI2, SHF, ATOH8, CACNA1D, RAPGEF4, FRZB, ENPP1, PLEKHB1, GRIN2D, SPARCL1, LRP6, RAC3, MAPT, SEMA3G, PLPP2, VWA1, DLL3, TBX2, RBPMS, GSTCD, TM7SF2, PARM1, SPOCK1, CLEC14A, GPALPP1, TPPP, LPAR1, BCAS1, C1QTNF1, MPZ, BIK, IL11, SLC7A2, PKDCC, EML1, ATP1A2, IGSF22, NLRP4, MSX1, LMCD1, BRAF, TSPAN7, PLVAP, CDH11, PDE9A, RYR1, RUNDC3A, MAPK10, TUBB2B, KCNQ3, GRID2, FABP4, PGCKA1, HIC1, EMID1, LIMCH1, TRPM4, MAP1LC3A, LAMB1, PTPRK, LRRC32, NKX6-2, PALMD, SPATA7, ENPP2, ZNF563, PACSIN3, RNF150, DYNLT5, SHC2, ABCG2, SIGLEC14, RADIL, PDZRN3, PLD4, PALD1, ADAMTS1, FZD1, ANGPTL6, PTCD2, ITGA1, MCF2L, RNF122, KCNH7, ID1, GPM6B, TMEM169, ZNF572, VASN, MICU3, ZNF79, ABHD12B, PTH1R, GPR4, TIFAB, ZNF10, OSMR, AMER2, RUMY2, NACAD, SYDE1, COX7A1, MYRF, OLFML3, ALG10, ADAMTS9, STC1, CYP1A1, SOX17, PGBD5, COL7A1, MOBP, ZNF93, NUDT6, TRO, GJC1, BTNL9, KRABD3, NHLRC4, ACTMAP, ADORA3, NR2F2, CADPS2, CNTN2, ECSCR, ELAC1, ECM1, NAV3, UNC13C, KICS2, TNFRSF11A, NAGS, ZNF296, CCDC3, WNT5B, RASGEF1C, TMIGD3, ASPN, A4GALT, SPNS3, SERPINB2, WNK3, DZIP1L, PTPRB, TMEM98, MYEF2, NPAS3, PCSK4, GSTM1, ZNF691, SRARP, FAM177B, IL19, ADSS1, NR2F1, LRRC4C, COL4A1, GFAP, FLNC, ADAMTS10, CLHC1, CTTNBP2, LRRC37A, NT5E, GPR35, DZANK1, RNASE1, ZFP3, JCAD, SLC67A2, PRR15, APBB1, GDF9, CNDP1, NPY1R, SCG2, FHAD1, CALCR, APOC4, GPR37, TBC1D3, CHST10, MSH5, BCO2, BCL6B, SERPINF1, PLPP6, PEX11G, LMO1, SEPTIN3, ZFHX2, RAD51D, COL5A1, CRYAB, P2RY6, SDS, BCS1L, NKD1, AIF1L, LRRC20, SUV39H1, PLP1, POPDC1, KBTBD12, ZNF470, CNTNAP4, NDN, FARP2, SALL1, ELAVL3, TEK, GJB1, PPP1R13L, GAREM1, PTPRD, SOX7, LYPD1, ARMH4, KDR, TF, KITLG, FAHD2B, TOMM20L, PADI1, PNMA8A, VSIG10L, RBMS3, MAOA, ESM1, POU5F1, RAB17, TSNARE1, ZIC2, ZFPM1, HSD17B7, ADD2, HEPACAM, NUDT13, VSTM4, TP73, TSPYL5, PPP1R3C, STK32B, WIPF3, OBSL1, PLD6, SOX2, ZSCAN31, BMP2, H4C11, TBC1D3F, AMOTL2, PNMA8B, SYT1, SH2B2, FAM241B, STX1A, CADM2, GPR173, CFI, CNTNAP2, PKMYT1, MACROD2, C19orf18, ACY3, LGI3, FZD9, SOX18, CX3CL1, LYVE1, GPC2, ACKR2, FUT1, SYT6, YAP1, ADAMTSL1, ZIC1, RDH5, MYOCD, CCNI2, C19orf81, H1-3, ADAMTS15, ABHD16B, SRGAP2B, ZFYVE9, SYNPO2, IQGAP3, SEMA5A, ALDH1A3, CCBE1, SLC5A11, UPK3B, RCAN2, CALB2, ENAH, JAM2, SLC22A17, GJC2, TEAD1, DCHS1, MMP3, PCDH12, RGL3, SLC39A4, HEY1, ACTRT3, CTNND2, PROX2, LTC4S, FOSL1, ADAMTSL2, APOM, PUS10, GLIS3, DIPK1C, KLHL23, USP35, UGT8, KLHL25, CCL17, SEMA6D, TBC1D32, IDO1, CDH5, ZGLP1, VMO1, POGLUT3, PGBD1, THNSL2, EFNB2, SHC3, MAGI1, PLEKHG5, MAG, NEU4, LAMA4, SYNPO, NCKAP5, EBI3, LILRA4, HTR2B, PARD3B, TMEM119, PLLP, KIF5A, ZNF846, APLP1, HECTD2, RTN4IP1, C8orf58, TMEM237, CXCL12, TRPC1, TCHH, TBC1D3L, S100A16, SMARCA1, FOXQ1, WSCD1, NDUFC2-KCTD14, AMACR, PPP1R3F, ARHGEF25
Column: 12035_2023_3339_MOESM2_ESM.xlsx-Supplemental_Table_4-g_List_of_735_genes_in_Brain-MGs_according_to_whole-transcriptome_differential_gene_expression_analysis_3_fold-change
Caption: Supplementary file2 (XLSX 582 KB)

Paper: PMC10293423 (part 2 of 2)
